Source: Rummagene, which extracts columns of genes from supplementary tables. Genes are given as human symbols even where the study used another organism, and not in the table's order.

Genes (236): FABP7, MYOM2, KIF24, BCO1, IFI27L2, FAIM2, NKTR, GRIP2, RNF213, IFIT5, ASMT, STAT1, BUB1, THEMIS2, SMCHD1, LBH, CCND3, BMPER, FNDC1, HOXC10, ASB5, FHL1, GBP7, TMEM26, CAV3, CASP7, DHX58, CPEB4, AQP9, ATP2A2, CDH5, TNNI1, SAMHD1, RGR, SLCO4A1, ALPK2, DUOX1, KLHL41, TTC31, TBX22, CMTR1, ZFC3H1, RRM2, FGF10, TNNT1, CCL26, FEN1, TRIM63, IGFN1, PECAM1, TUT4, CA2, FGG, UHRF1, C1R, IRF1, DDX60, CLMN, TRAFD1, JCAD, ACTG2, GIPC2, DTX3L, C1S, TRPM1, DNMT3A, SETBP1, HHATL, MYL2, PIP4K2A, ASB2, SAMD9L, SAMD8, HYLS1, ACTA1, ASS1, FABP3, HEBP2, PLN, EGFLAM, ARHGAP12, CMPK2, DPYSL3, MOV10, FNDC9, APC, IQSEC3, CENPI, MB, TLR3, GALC, MITD1, LAD1, ARX, ATP8A1, TNNT2, KCNG2, KLHL40, PLK1, SLC25A29, MAD2L1, DENND5B, HAS2, TMEM200A, EMILIN2, VIP, EEA1, TNFRSF6B, OASL, PANX1, KNSTRN, MYH7B, COL22A1, CAMKK2, CD83, TK1, CYP1B1, ZNF106, TAGLN, MATN2, ZNF385B, AKAP6, NRIP1, SMPX, CCNF, STAT2, MAP3K7CL, ADAM8, PGM5, MYBPC1, CDKN2A, TOP2A, ADPRHL1, TRANK1, ANKRD10, RNASE6, PARP12, ENPP3, CMYA5, PARP9, PXK, PAK1, PARP14, SOCS1, OGFR, NMI, ZNFX1, GREM2, KIF2C, MAOB, PTPN7, FAM180A, CAPN3, KIAA1217, LY96, MGP, MYL3, CCNA2, LRRC2, UGT2A1, SERPINB2, PDPN, TPH1, CAV1, RETREG1, FOXG1, TGM4, ERAP1, PPIG, MYLK2, PITX1, IL15, TPM2, CCK, MX1, CSRP3, SHC4, FREM2, OLFML1, BUB1B, EIF2AK2, PARVB, FCER2, FRMD3, MAT1A, IFIH1, IL31RA, LY6E, CCL4, ARHGAP10, G0S2, FGD5, HELZ2, FILIP1, ADAR, MYL10, CCDC141, BCL6, ZC3HAV1, RGS3, ERRFI1, TTC3, SOX6, APAF1, CALCOCO2, LCP2, GRIA1, GCLC, CSF2RA, AOX1, NIM1K, PIGY, COL23A1, TTLL7, HOXD8, B4GALT6, ABCC9, RSPO3, CORO6, MYO10, BBS5, NACAD, ACOD1, CSPG4, RBP3, IFI35, GBP1, VGLL2, GJD4, IFI6, ITGA4, BCAN, RAPGEF3, TNFSF4, RBP4, ATP6V1C2
Column: Table4.XLSX-Sheet1-Unnamed_1
Caption: Click here for additional data file

Genes (1075): ARFGEF3, HMGA2, OTUD4, SOX6, GJD2, PARP12, TPP2, CCS, MPHOSPH8, CFI, CEP170, SLC12A2, RPL7A, ASAP2, WDR20, NKTR, CEP128, DZIP1, TAP1, MYBPC3, FGD6, USP34, ZC3H11D, TNRC6B, GRIP1, RPL27A, TRAPPC8, KLHL31, HTR2A, CTNNAL1, GLCCI1, ZNF236, TNMD, FKBP11, DOCK9, VWF, FAM184A, LAMA4, DENND4C, DDX60, TMC1, CFAP210, SFMBT2, HECTD2, COBLL1, RBFOX1, PLEKHD1, SGCD, GRK7, CUL4B, POLK, CGNL1, GPM6A, RPL14, ITGAV, GBP1, MTMR12, CCNE2, HCFC2, APBA2, TUT4, PHACTR3, RASA2, BMPR2, L3MBTL3, BAZ2B, ACTG2, MIS18BP1, KAT2B, ANKDD1B, ANKRD31, GSTA2, HDAC4, SMC4, RP9, KCNJ2, SLC13A3, ARHGAP21, TNFSF15, PLEKHH2, RPL7, CSF2RB, FRS2, PTPRB, PLAU, RPL37, AKAP11, U2SURP, STYK1, FMOD, PTPRC, TOR4A, ZDBF2, HS3ST5, FOLR1, ITCH, SOCS6, DCLK1, ANGPT2, PGAP1, RSAD2, PIK3R1, PCGF3, LRRFIP2, ZNF507, CDC42BPA, HECTD1, XPC, GCAT, MAP9, MAPK9, SYNGAP1, MYL2, ATP8A1, SPAG9, WNT9A, BANK1, MAFA, ZMYM2, AFDN, IRF9, BATF, PRR5L, TNFRSF18, PDE5A, ZDHHC17, IQUB, JMJD1C, B4GALT6, ANKRD26, NBN, FGF9, PLAGL2, ATP13A2, PIAS1, SPEF2, PRLR, RNF213, ZNF827, ADNP, MGAT4A, EGF, CHD1, PDLIM4, SHCBP1, SYNE3, GPATCH1, HIVEP1, LTN1, INO80D, NMI, ANKRD10, ACTN2, PRDM1, NCF2, ARHGAP8, PTAR1, RIMBP2, PRPF38B, EYA4, CEP85L, SCN5A, HTT, HECW2, ERAP1, TMEM52, CPEB3, ARHGEF7, MYSM1, PTPRD, STK39, HPGDS, ITGA9, HIPK3, PDE6C, CCDC73, GOLGA4, SHISAL1, SLC2A6, KIAA0753, NR3C2, TRAFD1, SLC38A1, SEC16B, PROX1, JPH1, MBP, NSRP1, CCDC88B, LMO7, TBC1D32, RNF144B, NCOA7, MICU2, ZMYND8, TRIM2, NRIP1, CCDC171, RASD1, FAM184B, ADRA1B, CCDC112, VAV3, ADAMTS3, VWA3A, CDH19, DMD, ATM, GAPVD1, MX1, AHNAK2, XIRP1, PHGDH, KMT2C, UBN2, PTPRE, RADX, IRF1, GPNMB, CNTRL, SLC24A4, DHX58, KLC1, BLTP3B, ORC6, JARID2, TTBK2, RPL18A, POLQ, ZBTB21, ACTA2, ERCC5, GALNT3, ZBTB35, CREBBP, CYYR1, RUFY2, ANK2, GALNTL6, BBX, LEUTX, UCHL1, CAPN3, TRIM36, SMCHD1, PIEZO2, SECISBP2, TAB3, FMN1, DACH1, IFI6, ARHGEF28, FGL2, SALL1, PPP1R9A, KSR1, TENT4B, PRMT1, UNC5D, FREM2, RGS1, ZCCHC2, GCC2, SMYD3, CCDC169, SYNM, NFATC3, STON2, CCNT2, BIN1, NSD2, SYNE1, TMF1, LYVE1, MBOAT2, TM4SF1, INAVA, FSD1L, BIRC6, HDAC9, RAD50, ASB12, DLEC1, SH3PXD2A, SLC4A4, GRAMD4, MMP9, PRR14L, SLC2A5, SFSWAP, TRMT13, TSPO2, KAT6A, ZNF654, SATB1, BARX1, ABCC5, SCAF11, WHAMM, MEF2C, NAV2, PYCR1, PECAM1, IFIH1, DLG5, SPTBN1, CNR1, ABCC4, CDH6, RAI14, SLC7A9, GFRA1, FUT9, RFX7, EXOC6, LRCH2, RPGR, KRT14, DGKH, COL13A1, SLC9A2, IL31RA, NADK2, DMXL2, TRAPPC10, PLCH2, TTC39B, PSTPIP1, CLCN1, INVS, TNRC6A, SLC26A8, BCO1, IL16, MDN1, FILIP1, PACSIN2, ERCC6, AGO4, SCN3A, RPS24, LIFR, PREX2, MAST4, IFT74, USP33, GOLGB1, CCL26, EP300, CPLANE1, RC3H2, TRIM71, FRY, TASL, LAMP3, C1QTNF5, PRKCH, CDK13, TRPM7, SBNO1, CCNL2, GNB5, NBEAL1, ST6GAL2, MCF2L2, STAG2, PXK, RHOBTB1, KIF16B, RYR2, TMEM86A, KNOP1, BRCA2, GSG1L2, ZBTB38, CDYL2, C1S, RPS8, KLF7, CARF, UPF3B, PHF20L1, MEGF10, ARHGAP5, CACNA1C, SLC1A3, STXBP5L, SLC24A2, PDZRN4, CRB2, PRDM15, RASL10A, CNTN1, IFNW1, LRRCC1, RPL30, SNX29, RREB1, SEMA3C, ZC3H8, C11orf96, LNPEP, LRP2, EYA1, RNF6, KIF21A, CEP350, BACH1, RASGEF1C, NBEA, RGS12, VCPIP1, XRN1, LRRC66, LARP1B, IFIT5, USP6NL, ZMYND11, ATXN7, FMR1, RAPGEF2, ICE2, ACE, PLA1A, EML6, LXN, GRB10, RNPC3, SSX2IP, RPS6, ELN, ERBIN, KLF13, SYNJ1, CHD9, RTTN, FAM135A, ZC3HAV1, TXLNB, DIXDC1, ZC3H12B, RPS16, USP24, SMC6, JAK2, TEC, EPB41L4A, RPL21, GASK1B, KMT2A, P2RY13, ZFHX4, ASPM, BRAF, BMS1, VPS13A, RAMP3, STEAP4, SRSF11, USP6, IGF1R, EPHB1, CCDC18, KIF27, DPT, CERS6, ZNF518B, CNST, PRRC2C, TGFBRAP1, OPN3, RGS9, ROPN1L, DLGAP2, ZFC3H1, COL9A2, DMXL1, EPGN, IGF2R, SHISA3, GNAO1, SETD1A, CLIP1, AMPD3, IL18R1, ST8SIA4, SLC5A9, ARHGAP42, MBNL2, FYB1, AKAP9, RPS7, EDN2, BDP1, MOV10, SYTL2, DOCK4, JAG1, TOP1, MGA, TNFAIP3, SRRM1, SHC4, STAT2, RHOJ, PCF11, MIA3, TTLL1, AKAP12, JAG2, UGT2A1, UTRN, TRIM25, GPR158, TJP2, RPAP2, ARFGEF2, TASOR, CDC14A, STX2, DLL1, ASXL3, TET2, ITSN2, ANKRD11, CLSPN, SFRP1, DAB2, CENPF, INPP4B, G2E3, SCN8A, HERC2, GABRB2, LRRFIP1, PLA2G4F, POU2F1, PCM1, IFT54, DNAJC2, SYNPO2, LRCH1, CP, OGFR, ETNK1, LCP2, ERCC6L2, ARAP2, WWC3, ZNF608, STAM, CDKL2, HELB, DST, CMTM6, RLF, MYOM1, BTBD8, SAMD9L, CPEB2, CENPE, SLC25A29, RPL31, SON, TMEM131, NOXO1, KCNT1, APPL1, TFDP2, ZNF711, CLOCK, GABRA1, CDK6, STAT1, PARP14, CAMSAP1, TBL1XR1, CELF2, PTBP3, NOL8, CEP250, BCL6, USP15, ATP2B2, RYR3, MYOM2, MOK, PTHLH, SPDL1, DYNC2I1, TEKT1, PCGF5, RPS27A, AKR1D1, RAB44, TSHZ1, ATP2B1, RB1CC1, DNAH12, ICE1, CCSER2, PLCE1, HIVEP2, P2RX5, AHCTF1, TLR3, PLA2G10, TM4SF19, RSAD1, CLSTN2, PRTG, ROCK1, GLB1L2, AKAP6, ABCB1, RPL22L1, ABAT, RPS3A, CFAP43, DNAH3, PPP1R3A, EXOC3L1, SCN9A, CCDC186, MPHOSPH10, ESF1, MBD5, FAM107A, KIF26B, IRAG1, ANO5, ARID4A, AHRR, ENPP3, CCDC141, TM4SF18, CPB1, CCDC66, CCDC9B, TTC14, SCLT1, MAP1A, CELSR1, CREB5, OSBPL3, ARID2, ARHGEF38, KTN1, NEXN, CLK1, ZEB2, HOMER3, LY6E, ARHGEF3, ASAP1, SLC38A2, PDS5B, CALCRL, TRAF3, RUNX2, BEND6, OVCH1, MAP3K9, ZFAT, OLFML1, DYNC2H1, CRYM, CHGB, MEF2A, FBRSL1, AFF2, CACNA2D1, ANKRD29, MAPK10, ARPP21, RPL8, THOC2, NCOA6, INPP5F, FOXP1, R3HDM1, DLK2, PLCB1, MICAL2, DTX3L, CCDC88A, PLAG1, ASH1L, GCG, DCDC2, SETBP1, ANKFN1, UPF2, CDH20, TMEM47, RAPSN, USF3, DSC1, MGAT5, PRUNE2, NFAT5, PLEKHG1, TRANK1, HYDIN, TPR, RBBP6, NLGN4Y, RPRD1A, VPS13C, MYO9B, CLEC3B, ALPK2, MYO16, ATXN7L1, PDZD8, NAV3, MYPN, RPS25, ADAMDEC1, SAMHD1, GRK4, PLXNB2, SPEN, MAP2, ANO1, ZNF185, TJP1, PHIP, ADCY2, LARP4B, RPL23, CEP295, PDE7B, UBA52, RSF1, DHX29, MSH4, BOD1L1, SFI1, KMT5B, GULP1, ARHGAP28, MYO1E, CHD7, TTC31, C4A, MADD, PPIG, CASZ1, PALS1, PAXBP1, PDGFA, SENP7, TDRD12, TACC2, ZNF407, CMTR1, SIPA1L2, RPL26L1, GCNT7, FER, IQGAP2, SLC9A7, AFF4, ATRX, PNISR, CCND1, BIRC5, P3H3, CPT1A, VPS13D, PAN3, PHF3, TRPM1, PTPN4, GOLIM4, PER3, SYT1, HELZ, EIF2AK2, TBC1D31, PER2, RPS15, RSPH14, TGFB2, RPL17, SNRPD1, MYH15, NRXN1, CUBN, DENND4A, NTRK3, EFNB2, ALPK1, FGD5, AIPL1, RGS6, RBMS3, RICTOR, BICRAL, OSBPL6, NFX1, TUT7, TAOK3, GOLGA3, PTPN21, ARHGAP24, ESRRG, PLEKHA7, MCRIP2, REV1, KDM6A, BRWD3, NAALADL2, ZNF385D, ST8SIA6, FOXP2, GP1BB, ATAD2B, NEK1, NCOA3, RBBP8, PNN, SACS, RPL10A, MFSD8, RORA, KIAA0232, BRD1, KIF24, ZNF518A, TMEM220, IQGAP3, PLCL2, ST6GALNAC5, SLC37A1, CPEB4, EML5, PRKG2, CLEC16A, ZBTB41, ITGA2, MBNL3, MET, SACK1B, RESF1, MYLK4, ZBTB7A, UACA, SLC24A5, ZNF644, MPDZ, SRSF5, ZEB1, LAMA3, MYO5A, ZNFX1, SYN3, DYRK2, ARHGAP12, RPL3, SORBS2, OBSCN, ARID4B, TSHZ2, GBE1, DRC7, NF1, TRIO, TET1, GYPC, ITIH5, PPFIBP2, DICER1, SMC3, DISC1, LUC7L3, RBM33, KIF13A, POLG2, FAT1, SVIL, TLK1, TRIM58, RALGAPA1, USP8, ZBED4, CNKSR2, ODF2L, CD274, VCAN, ERICH3, VEGFD, ATG2A, TPPP, FRYL, USP16, USPL1, CNTLN, FHOD3, ZC2HC1A, QSER1, PPP1R12A, ATP6V1C2, TRPC6, OLAH, SENP6, CHRNA3, ATP11A, C2CD5, CAMSAP2, BACH2, NCALD, GLP2R, NRK, DOCK3, BRD10, SYNE2, ADAMTS20, CHRNA4, BCL2, RPS15A, OIT3, CAMKK2, NDST3, WDFY3, MB, ZC3H13, RAPGEF3, ASIC4, KIF5B, ABCC6, FSHR, OSMR, SLK, HFM1, VSTM2A, RO60, REV3L, APC, AGTPBP1, SH2D4A, MILR1, YES1, NR2C2, SETX, TEAD1, TMEM61, ZNF292, CREBRF, PTPRT, DGKQ, SOCS1, TMEM132B, RPL13, TNRC6C, GOLGA1, ZNF318, SCN1A, PRP4K, SULF1, TRIP11, BDKRB1, TTC3, RALGPS1, ITGA6, DRAM1, ZNF536, ANXA8L1, MYO1B, ETV7, LY75, BLTP1, C10orf71, MPP2, HAS2, NOS2, FABP1, PDE8A, RFX3, ROCK2, GBP7, SBF2, IQSEC1, PKD2L2, INTS6, GRID1, EEA1, TULP4, SUCNR1, MAP3K15, SLC3A1, ZNF839, IL1R1, CWC22, BMAL2, SLC10A4, MAP3K6, LY86, PARP9, SASS6, ZBTB34, USP9Y, ACOD1, UGCG, ABCC8, MPP3, PRIMA1, PATJ, IL17RD, TDRD3, RPS21, CCL5, RPS6KA6, SVIP, FOXN3, FAT3, FGD4, DNAJC13, KAT6B, PHRF1, PLK1, CMPK2, CPNE8, SCN3B, CACNA1E, RPL34, CASP7, NAA16, RPL4, MPP4, MDM2, FHL1, SLC4A11, CASP8AP2, ZNF106, CEP162, SLC4A7, HOOK1, PCNT, SKI, ZDHHC8, MAP4K4, INHBA, OGT, RACK1, CDCA3, LRP3, TENM2, SAFB, MORC4, HOOK3, KMT2E, OPTC, FAM149A, ARFGEF1, SEMA6D, MIDEAS, AKAIN1, ANK3, LCORL, RPL5, CMYA5, KCNMA1, CHL1, SMC5, CHD5, CDKL5, NR4A3, ZNF280D, TMEM161B, TTLL7, BCL11B, ATAD5, CDC42BPB
Column: Table6.XLSX-Sheet2-Unnamed_1
Caption: Click here for additional data file

Genes (438): SAMD8, GLRB, PRKCA, NKTR, BMP3, DCTD, SLC9D1, SORL1, IRAK1BP1, STAU2, ACVR2B, EGFR, HTR4, HORMAD2, GMFB, NAPEPLD, TERF1, FN3KRP, ERCC6, TRMT1L, LRP6, LRRTM1, TLE4, GPC5, PIAS2, FNIP1, ZEB2, CNTNAP5, PLXDC1, TSPAN12, ANKFY1, FZD4, GPBP1, GLYR1, E2F3, PREPL, PLEKHM3, KY, JPH1, RYBP, XYLT1, TBK1, EYA1, FUBP3, ARMC7, ASAH1, RNF8, FMN1, LRRTM3, STIM2, MED13, XRN1, STXBP6, DAB2IP, ZC3H12C, HOOK3, ESRRG, LMBRD1, PTPRG, MAN1B1, RAB11FIP2, SPATA22, WIPF1, TMEM106C, FOXP2, ZNF518A, AEBP2, SOS2, KDM7A, SNX8, USPL1, CNOT9, EIF4EBP2, DIAPH2, SYT10, ANKS1B, SLC7A10, MYH10, CHMP7, CCDC166, GPR146, SNRK, RNF145, GGPS1, ERI2, LARP4B, ZSWIM6, EEFSEC, PPM1F, HCFC2, HNRNPA2B1, LRCH1, AP1G1, GFRA3, FEM1C, RHOU, PCGF5, CPED1, HNRNPU, HDHD2, PTBP3, ZDHHC23, NAA16, INSIG1, ZBTB41, PDE10A, MAPRE2, ZIC3, RBMS3, ANO1, KATNA1, ARHGAP6, PTN, FAT1, WAC, ANKLE2, PLCH2, BTBD3, HP1BP3, BHLHE41, TFCP2L1, PLEKHA1, PTBP2, IP6K3, RAVER2, KAZN, CLPTM1L, RPP40, SCYL2, ZFAND5, IMPG2, ABTB3, EGLN3, RPS16, SELENOI, ASIC5, PCDH7, VKORC1L1, SEPHS1, NAALADL2, CHD9, CELF1, UBE2N, GEMIN8, RAB23, RAB11FIP1, KIF2C, ARGLU1, DST, ACACA, CLCN1, GLIS3, SPRED2, PPP1R3C, MGARP, PROZ, PRSS12, CSRNP3, PLIN2, TMEM65, ASB7, HOXD9, UBB, PECR, CASP6, NR4A3, TMEM201, MCU, KIAA1143, FAM222B, FAM168A, FGF9, HLCS, NTMT2, SYBU, SHISAL1, SLC12A2, KPNA2, TMEM181, INSR, ETAA1, COMMD8, BAZ2B, RFX4, UBE2V2, MOCOS, ANTXRL, ANGPTL5, TMTC2, SMARCD3, RET, QKI, STC1, OLFML1, C6orf120, ATP2B4, RIT2, RFK, PARD6G, SATB1, CBX3, NELL1, BCL11B, AMMECR1L, NUP133, TRERF1, GAREM1, YBX1, MYO5C, PTAR1, KCNQ5, LIN28B, PTP4A1, EVL, DVL1, ELAVL4, TXLNB, DTWD1, AGA, SOX5, ESYT2, CD200, KIT, CNOT6, GRIN2A, FYN, ASB11, LPIN2, MED17, PTGER4, FNIP2, UBN2, ARID5B, ALKBH2, ENAH, NLK, FBXL3, ZNF106, RFX7, FAM110B, DCPH1, MYSM1, NAV2, CDK14, COQ7, PDCD4, PTPN4, PCSK2, RGMB, MARCKS, KDM6A, LCLAT1, CREG2, LCOR, WDR91, AHCTF1, ATE1, FAM168B, KCNG3, CHRM2, KLF7, NFATC3, PNRC1, PTCHD1, POGZ, FNDC3A, CMC2, ABI1, IAPP, KLHL34, TSHZ2, ADK, PLBD1, EIF4A2, PTPRF, ACOX1, HOMER2, ZBTB44, SRSF6, NAP1L4, SLC16A6, TRPV2, GPD2, STEAP2, KCNJ11, STX7, PACS2, LZIC, RIMS1, NOTCH2, OMG, NOLC1, FZD8, SLC5A7, GABBR2, NCBP2, ZBTB21, FAF1, RAB3C, PITPNM3, CDH4, PLCD1, ESF1, CACFD1, OXSR1, VCPIP1, TESK2, CLCF1, CDK19, CNTN5, KIRREL1, RPRD1B, SH3RF1, NRIP1, WWC2, FREM1, H2AZ1, MICU3, LRCH2, TMEM128, PREX1, SNX2, EP300, KSR2, UNKL, SERTAD2, GOLT1B, PHLDA2, SRSF4, MYCT1, TRIB1, SLC16A9, SDC2, CELF2, MACC1, EYA4, MEGF11, RELN, RAB5C, AQP4, IKZF2, NOCT, GOLGA5, KIF5B, HOXD10, CSMD1, BET1, PGAP1, SPAG9, HIC2, CHL1, CHIC2, RNF2, VAV3, CARF, MDH1B, LRRC1, PARP9, DCBLD2, PPFIA2, FBXO28, FBN2, CNEP1R1, PTBP1, CLIP2, CSNK2A1, LRRC17, EML4, KIF14, EGLN1, EIF4G2, RAB11A, RAP2A, CDC37L1, DDX3X, CELSR1, REEP1, ODF2L, RBPJ, TLR4, PRKAR1A, FLRT2, MACROH2A1, EPHA5, SLC6A2, ETS1, TMEM59, MEIS1, NCKAP5, HSPA12A, HNRNPLL, CCDC18, TMEM200A, ETV1, MMP16, ZNF703, RABEP1, TRIM2, EPHA3, RAB39A, TMEM106B, FOXG1, PPP3CB, ARHGEF26, EBF1, ATG7, NOVA1, SOX6, PAX7, METAP1, TGFBR1, NOL4L, TRMT13, ARID2, MPPED1, DCAF7, EHD3, ETNK1, TBC1D22A, GPATCH2L, DAPK2, RAB11FIP3, MADD, KCNA2, OSBPL1A, DYRK2, KPNA3, EPB41, VPS37A, EPHA7, NEK6, KCTD10, ABAT, METRNL, LGALS8, TCF12, MYO1C, TEX12
Column: Table5.XLSX-Sheet1-Unnamed_1
Caption: Click here for additional data file

Genes (144): RIMS1, SLC12A2, FAM168A, ATG7, LRRTM1, E2F3, EIF4G2, H2AZ1, MED13, PCDH7, NOL4L, CHD9, MEIS1, HIC2, KIF5B, PTPN4, FYN, ETS1, FUBP3, SNX2, LARP4B, REEP1, SOX5, ABI1, SNRK, PTPRG, MACROH2A1, RAB3C, FNIP1, UBE2N, DYRK2, MARCKS, CELF2, CDK14, FZD8, PREPL, STXBP6, WWC2, YBX1, QKI, EML4, KLF7, LRCH2, FGF9, FAM168B, RYBP, BHLHE41, PRKAR1A, PHLDA2, BCL11B, NLK, RPS16, JPH1, STAU2, UBN2, ELAVL4, PACS2, ANKS1B, LRP6, MMP16, SORL1, VKORC1L1, LCOR, PPFIA2, ZFAND5, BAZ2B, SATB1, FOXP2, UBE2V2, INSIG1, TGFBR1, RBMS3, RNF145, AEBP2, RAB11A, DST, ASB7, SPRED2, RAB5C, INSR, PTPRF, ARGLU1, CDH4, ARID5B, NRIP1, TLE4, POGZ, PPP3CB, ACVR2B, C6orf120, FAM110B, SRSF4, PDE10A, AP1G1, WAC, TSHZ2, HOXD10, VCPIP1, NCKAP5, HNRNPA2B1, HOXD9, TESK2, ENAH, MEGF11, SOS2, CNTNAP5, EPHA5, LIN28B, DDX3X, CSRNP3, SERTAD2, KPNA3, RFX7, EYA4, ZIC3, TCF12, OSBPL1A, KCNQ5, NOVA1, ARID2, MYH10, FOXG1, GPBP1, FNDC3A, ZSWIM6, SEPHS1, EBF1, MAPRE2, FAT1, CELF1, EIF4A2, SYBU, ESRRG, ZEB2, WDR91, GLYR1, ABAT, NAV2, VAV3, GMFB, PTBP2, SDC2, PDCD4, SOX6
Column: Table5.XLSX-Sheet1-Unnamed_2
Caption: Click here for additional data file

Genes (366): CNTN5, RAB5C, ACOX1, ATP2B4, TGFBR1, SPRED2, EEFSEC, SNX8, TMEM128, SH3RF1, PGAP1, RGMB, LRCH2, KCNQ5, DAB2IP, TRERF1, XRN1, MYO1C, FEM1C, RNF8, GPR146, VAV3, RABEP1, EML4, MICU3, GGPS1, CSNK2A1, SELENOI, CELSR1, ZC3H12C, GOLT1B, FN3KRP, PREX1, EPB41, TMEM65, RAB11FIP3, MOCOS, SYT10, ANKFY1, GEMIN8, MYO5C, NOVA1, CCDC18, LPIN2, GAREM1, ASB11, NOCT, UBB, HP1BP3, FNIP2, DTWD1, SLC12A2, TMEM181, MACROH2A1, ARMC7, ANKLE2, CNEP1R1, SLC16A9, ZIC3, LRP6, ADK, NRIP1, ACACA, LCLAT1, ELAVL4, DCTD, KATNA1, PTBP2, RAB39A, SAMD8, HSPA12A, QKI, NEK6, LMBRD1, HOXD10, FBXO28, EPHA3, MAPRE2, FBXL3, ETS1, SCYL2, CACFD1, KIF14, ESF1, ARHGAP6, COMMD8, RPP40, AGA, TRMT13, TMEM106C, RFX4, EYA4, AHCTF1, WIPF1, XYLT1, KCNG3, GLIS3, PARP9, KDM6A, LGALS8, ENAH, UNKL, TMEM106B, HIC2, CHMP7, RAB11A, EHD3, RAB11FIP1, ZDHHC23, NUP133, TBC1D22A, PROZ, CNOT9, METAP1, ERCC6, PPP1R3C, DVL1, RELN, ZBTB21, LZIC, OXSR1, ANO1, RBMS3, PITPNM3, PARD6G, SHISAL1, SLC5A7, PIAS2, GPATCH2L, NELL1, FREM1, PPP3CB, FNDC3A, KAZN, ALKBH2, REEP1, PLIN2, PLXDC1, MADD, KCTD10, KIAA1143, CLPTM1L, NOTCH2, DCPH1, PCSK2, TERF1, GOLGA5, SOX5, COQ7, RAVER2, MCU, FAM168B, EPHA7, TLR4, PTGER4, GPC5, LRRC17, RFX7, NKTR, SOS2, RAB11FIP2, ETAA1, PTN, FAM222B, FBN2, NTMT2, CHIC2, GPD2, LRRTM1, PPM1F, E2F3, NOLC1, RNF145, RIMS1, FYN, HLCS, PAX7, MAN1B1, PECR, MYCT1, TRMT1L, IRAK1BP1, GABBR2, LRCH1, SOX6, STIM2, TESK2, H2AZ1, PRKCA, ARID2, RAP2A, PLCD1, SNX2, PTCHD1, PCDH7, RNF2, TRPV2, MPPED1, PRSS12, KIF5B, PTAR1, AQP4, VPS37A, ARHGEF26, ETNK1, NR4A3, SORL1, CHD9, PLCH2, MYSM1, IP6K3, CNOT6, NAALADL2, GRIN2A, STC1, EIF4EBP2, PTP4A1, TXLNB, NAP1L4, TMEM201, MED17, KLF7, KIRREL1, CLIP2, CDC37L1, CREG2, EGLN3, ETV1, TFCP2L1, JPH1, RFK, SLC6A2, RAB23, TMEM200A, PRKAR1A, EP300, SYBU, NAA16, VCPIP1, FAF1, TRIB1, TBK1, EVL, EYA1, HNRNPLL, HORMAD2, SMARCD3, SLC16A6, PREPL, EIF4G2, CASP6, CARF, ZNF703, SPAG9, HNRNPU, RPRD1B, DCAF7, TEX12, GFRA3, SRSF6, ARGLU1, ZBTB41, SATB1, CHL1, FAM110B, IKZF2, CDK19, HOMER2, CNTNAP5, FOXP2, HOOK3, INSIG1, LIN28B, RET, NCKAP5, BET1, CMC2, HTR4, KCNA2, ABTB3, EGFR, HCFC2, EGLN1, ESYT2, OMG, ERI2, SLC9D1, FMN1, RIT2, CBX3, MACC1, TMTC2, GLRB, BTBD3, RHOU, SNRK, UBE2V2, CD200, OLFML1, KCNJ11, PLEKHA1, IMPG2, SPATA22, DAPK2, TCF12, MGARP, LRRTM3, ATE1, FLRT2, ZNF106, HDHD2, ASIC5, PTBP3, TSPAN12, KPNA2, TRIM2, MDH1B, IAPP, PTPRG, KIF2C, PCGF5, CPED1, ZBTB44, AMMECR1L, FZD4, KIT, STX7, ASB7, FAM168A, SLC7A10, LRRC1, CSMD1, KPNA3, PLEKHM3, CHRM2, KDM7A, OSBPL1A, BMP3, KY, METRNL, NCBP2, ODF2L, PNRC1, NAPEPLD, DCBLD2, ANTXRL, PLBD1, ANGPTL5, CLCN1, CCDC166, MYH10, STEAP2, ZNF518A, RBPJ, KSR2, NFATC3, TMEM59, ASAH1, BAZ2B, EIF4A2, DIAPH2, MED13, CLCF1, KLHL34, USPL1, PTBP1
Column: Table5.XLSX-Sheet1-Unnamed_3
Caption: Click here for additional data file

Paper: PMC9521549
